Paper: PMC7854681 (part 3 of 5)
Source: Rummagene, which extracts columns of genes from supplementary tables. Genes are given as human symbols even where the study used another organism, and not in the table's order.

Column: 41421_2020_238_MOESM3_ESM.xlsx-Pre-VS-Post_DEGs-Unnamed_1
Caption: that, in general, naïve pluripotency-related genes were downregulated (Fig. 4a; Supplementary Fig. S4a, Tables **S2**)  Supplementary Table S2
Genes (661): AADAC, AASDH, ABCB1, ABCC2, ABHD13, ABHD14B, ABI1, ABI3BP, ACAD10, ACADSB, ACAP2, ACHE, ACOT13, ACOX1, ACP4, ADIPOR2, AEBP2, AEN, AGAP1, AGPAT4, AICDA, AIF1, AIFM1, AJAP1, AKAP5, AKAP7, AKR7L, AKTIP, ALDH2, ALDH3B1, ALDOB, ALG2, ALKBH7, AMT, ANKRA2, ANKRD12, ANKRD49, ANKS4B, ANLN, ANXA4, APOA2, APOC3, ARG1, ARHGAP1, ARHGEF5, ARL5B, ARMC1, ASAP1, ASCC3, ASPG, ASS1, ASZ1, ATAD2B, ATF7IP2, ATM, ATN1, ATP2B4, ATP6V0B, ATP6V0D1, ATP6V1A, ATP6V1C1, ATP6V1F, ATP6V1G3, ATP8A1, ATP8B3, B3GALT6, B3GNT2, B3GNT3, B3GNT8, B4GALT3, BAD, BAP1, BAX, BAZ2A, BCKDHA, BDH1, BEST2, BHLHE41, BLCAP, BLTP2, BROX, BTBD10, BTG1, BTRC, C4BPA, CACNA2D4, CACNB2, CAP1, CAPN9, CARHSP1, CASQ2, CBS, CBX8, CCDC134, CCDC51, CCDC68, CCL22, CCL4, CCNDBP1, CCR1, CD200R1, CD244, CD300LF, CD46, CD47, CD59, CD84, CD86, CDC42EP1, CDK5RAP3, CDV3, CEACAM6, CFD, CHD2, CHMP5, CIAO2A, CIDEC, CLDN7, CLDN8, CLIC2, CLIC6, CLN6, CMKLR2, COMMD1, COPB1, COQ6, CPNE9, CPPED1, CREG1, CRTAM, CRY2, CSRNP1, CTH, CTNNA3, CTSC, CTSK, CXCR4, D2HGDH, DAPP1, DAZAP2, DAZL, DDIT3, DDX49, DEGS2, DENND2C, DENND2D, DENND4C, DERL2, DHODH, DHRS11, DHRS3, DHRS4, DHX38, DISP1, DKKL1, DMRTC2, DNAJA4, DNAJC1, DNAJC13, DNAJC3, DNASE1L1, DNM2, DPPA4, DRAM2, DTX3L, DUSP23, DYNLRB2, ECHDC2, ECM1, EED, EFNA1, EHF, ELMO3, ENTPD7, ENTPD8, EPB41L1, EPHA2, ERLIN1, ESRRA, ESRRG, ETV3, ETV7, EZH2, EZR, F2RL1, F3, FAM111A, FAM177A1, FAM32A, FAM3B, FAM76A, FAM81A, FBLN2, FBXO8, FCAMR, FCER1G, FCGRT, FECH, FERMT3, FETUB, FGFR2, FGFR4, FH, FHIP2A, FHIT, FITM2, FKBP15, FLAD1, FLNC, FLVCR2, FN1, FOS, FUCA1, GADD45B, GALM, GBA1, GCA, GCNT2, GIGYF2, GIMAP8, GJB2, GJB3, GJB4, GLA, GLDC, GLRA3, GLUL, GNG12, GNPTAB, GNPTG, GOLGA5, GOLGB1, GOSR1, GOT1, GPAM, GPAT2, GPATCH3, GPKOW, GPLD1, GPNMB, GPR107, GPR137, GSTM1, GSTZ1, GTF2F1, GUCA2A, GZMA, HAMP, HAO1, HAPLN3, HBB, HDAC10, HEBP1, HERPUD1, HEXIM1, HHATL, HIPK1, HK2, HNRNPH2, HOOK2, HPCAL4, HSD17B14, HSD17B3, HSD17B8, HSPA5, HSPG2, ICAM1, IFIH1, IGFBP3, IGSF22, IGSF5, IKBKE, IKZF5, IL17B, IL23A, IL4I1, IMMT, ISX, ISYNA1, ITGA5, ITIH3, ITPRID1, ITSN1, IWS1, JAK2, JMJD4, JMJD6, KAT2B, KLF3, KLK12, KPNA7, LAGE3, LASP1, LENG1, LENG9, LGALS2, LIX1, LMBRD1, LPAR1, LPAR2, LPCAT3, LRRC37A2, LRRC57, LRRFIP1, LTB4R2, LTO1, LXN, MAGT1, MAP1A, MAPKAPK3, MAPKAPK5, MARVELD3, MASP2, MCCC2, MCFD2, MCOLN1, MCPH1, MDK, MDM4, MECR, MED10, MED13, MFAP3, MFAP5, MFGE8, MGMT, MID2, MIOX, MLEC, MOCS3, MOGAT1, MON1A, MORN3, MOV10, MPP1, MPZL2, MPZL3, MRPL23, MRPS10, MRPS33, MS4A14, MSC, MSN, MSRA, MTHFD2, MTHFS, MUC16, MYBPC3, MYL3, MYNN, MYSM1, NAIF1, NARS1, NAT1, NCOA2, NDFIP2, NDST4, NDUFA6, NDUFA9, NDUFAF1, NDUFB11, NDUFB4, NDUFS1, NDUFV1, NEU1, NFE2L1, NFU1, NFYA, NGRN, NHERF4, NIPBL, NKG7, NKTR, NLRP1, NOX3, NPAT, NPC1, NPEPPS, NPSR1, NR2C2AP, NTRK2, NUBP1, NUDT18, NUPR1, NUS1, ODF2, OGDH, OPTN, OSBPL8, OSBPL9, OSTF1, OTX2, P4HA2, PABPC4, PAFAH2, PAIP2B, PAN3, PAPLN, PAPPA, PARD6B, PARP2, PC, PDIA5, PDIK1L, PDK4, PDLIM5, PEAR1, PECAM1, PECR, PEPD, PEX11G, PF4, PGM5, PHEX, PHLDB2, PHYHD1, PIGA, PIGG, PIGN, PITX2, PIWIL2, PLA2G12B, PLA2G4D, PLBD1, PLEKHA4, PLEKHM2, PLXNB2, PMPCA, PNLIPRP2, PNMA1, POLD4, POLG, POLR3B, PPAT, PPIF, PRAP1, PRC1, PRKCD, PRPF39, PSME1, PTGES, PTGS2, PUSL1, PWWP2A, PYCARD, RAB14, RAB17, RAB24, RAB42, RAET1E, RASSF1, RDH10, RENBP, RGL1, RGN, RHOQ, RIN3, RNASE10, RND3, RNF111, RNF130, RP1, RPP21, RRAS, RRBP1, RUNX1, RUNX1T1, S100A12, S100A7, S100A9, SACM1L, SAG, SAR1A, SASH1, SAXO6, SCIN, SCP2, SCTR, SEPSECS, SERINC1, SERPINA1, SERPINB10, SERPINB2, SERPINB8, SERPINE2, SERTAD3, SETDB2, SGIP1, SGPL1, SGPP2, SGSH, SH3TC2, SHC2, SHF, SIL1, SIRT1, SLAMF7, SLAMF9, SLC13A5, SLC15A1, SLC15A4, SLC19A3, SLC25A44, SLC26A4, SLC26A6, SLC27A4, SLC28A3, SLC2A1, SLC2A2, SLC30A3, SLC31A2, SLC35B3, SLC35D2, SLC38A7, SLC39A7, SLC3A1, SLC40A1, SLC46A3, SLC5A1, SLC6A20, SLC6A8, SLC7A3, SLC7A7, SLC7A9, SLC9A8, SLIT3, SLU7, SMAD6, SMAGP, SMPX, SMTNL1, SNAI1, SNAP91, SNX21, SP100, SPCS2, SPNS1, SPO11, SPRY2, SRGAP1, SSX2IP, ST8SIA2, STAM2, STARD3, STARD4, STAT2, STAT3, STMN4, STT3A, STX4, STXBP3, SULT1E1, SUMF1, SUMF2, SUOX, SUSD4, SYCP1, SYF2, SYNGR1, SYPL1, SYT17, TACSTD2, TAP1, TAX1BP3, TBPL1, TCIRG1, TCL1A, TCTA, TEC, TET1, TFF1, TIMM22, TIMM44, TIMP3, TIPRL, TLE2, TLR3, TLX1, TM6SF2, TMCO2, TMEM184C, TMEM192, TMEM205, TMEM213, TMEM37, TMEM50B, TMEM59, TMEM63A, TMEM69, TMEM87B, TMSB10, TMTC1, TNFRSF10A, TNFRSF17, TNNC1, TNNC2, TNS3, TOB1, TRAF6, TRAFD1, TRAPPC6B, TRDMT1, TRIAP1, TRIM10, TRIM15, TRIM34, TRMT61B, TRPM4, TRUB2, TSPAN14, TTC17, TXNL4B, TYR, TYRO3, UBAP1, UBE2H, UBE2L6, USH1C, USP24, USP37, USP54, VAMP8, VNN1, VPS13D, VPS37A, VSIG1, WASHC4, WDFY1, WDR72, WSB1, XKR8, XPNPEP2, YIPF4, YIPF6, YPEL5, ZBTB11, ZBTB17, ZC3HAV1, ZDBF2, ZDHHC12, ZDHHC5, ZFP1, ZFP30, ZFP36, ZFP57, ZFP91, ZFX, ZFYVE16, ZFYVE26, ZIM2, ZMAT3, ZMIZ1, ZMYM1, ZMYM6, ZNF148, ZNF184, ZNF208, ZNF613, ZNF638, ZNF654, ZYG11A

Column: 41421_2020_238_MOESM3_ESM.xlsx-Pre-VS-Post_DEGs-Unnamed_3
Caption: that, in general, naïve pluripotency-related genes were downregulated (Fig. 4a; Supplementary Fig. S4a, Tables **S2**)  Supplementary Table S2
Genes (1232): AADAT, AASS, ABCA7, ABCC1, ABCC4, ABCC8, ABHD4, ABI3BP, ACAD8, ACADSB, ACBD6, ACER1, ACER3, ACHE, ACOT13, ACOT9, ACP2, ACTR1B, ACVR1, ACYP2, ADAM15, ADAM2, ADAM22, ADAM33, ADAMTS1, ADAMTS10, ADAMTS12, ADAMTS15, ADAMTS16, ADAMTS17, ADAMTS18, ADAMTS20, ADAMTS7, ADAMTS9, ADCY5, ADD2, ADRA2C, ADRB3, AEBP1, AFP, AGMAT, AGRN, AHNAK2, AIF1L, AIG1, AIPL1, AJAP1, AK5, AKIRIN1, AKNA, AKTIP, ALDH1B1, ALDH4A1, ALDH5A1, ALOX5, AMMECR1, AMZ2, ANAPC11, ANGPT4, ANGPTL2, ANGPTL6, ANKDD1A, ANKRD24, ANKRD35, ANKRD52, ANXA1, ANXA10, APCDD1, APEX2, APOA1, APPL2, ARAP1, ARC, ARHGAP12, ARHGAP23, ARHGEF10L, ARHGEF19, ARHGEF5, ARHGEF6, ARID1B, ARMC9, ARRDC3, ARSB, ARSG, ARSL, ARV1, ASB16, ASS1, ATF3, ATF5, ATP10D, ATP13A3, ATP2A3, ATP6V0E2, ATP8A1, ATP8A2, ATP8B3, ATRNL1, AVPR1A, B3GALT1, B3GAT1, B9D1, BAALC, BACE2, BACH2, BAIAP2L2, BARX1, BBS10, BCAR1, BCL11A, BCL11B, BCL2, BCL2L2, BCL6B, BDH1, BDH2, BEND7, BHLHE41, BHMT, BID, BMAL2, BMP1, BMP4, BNC2, BNIP3L, BOC, BPHL, BTN1A1, BTN2A2, BUB1, C1QTNF7, CA10, CA12, CA7, CA9, CABYR, CACNA1A, CACNA1H, CACNA2D2, CACNG7, CALHM2, CAMK1D, CAPN9, CAPS2, CAPSL, CASP7, CATSPERG, CAVIN3, CAVIN4, CBLC, CBLN1, CBS, CBX5, CCBE1, CCDC125, CCDC144A, CCDC149, CCDC152, CCDC57, CCDC88C, CCKAR, CCL26, CCR7, CD274, CD40, CD47, CD59, CD70, CD81, CD82, CD8B, CDC14B, CDC42EP1, CDH24, CDH4, CDH5, CDH7, CDH8, CDK2, CDKN1A, CDKN1B, CDON, CELSR2, CELSR3, CERK, CGA, CGN, CHAC1, CHAF1A, CHD5, CHFR, CHGB, CHKA, CHRDL1, CHRND, CHST1, CHST3, CHST8, CHST9, CIMIP2A, CLDN12, CLDN19, CLEC1A, CLEC4G, CLIC6, CLIP2, CLYBL, CMTM8, CNIH3, CNRIP1, CNTLN, CNTN1, CNTN4, COL12A1, COL27A1, COL4A1, COL4A2, COL4A4, COL5A1, COL5A2, COL6A3, COMT, COPS7B, COQ3, COTL1, CP, CPAMD8, CPNE5, CPNE9, CPT2, CPXM1, CRABP2, CRACD, CREB3L1, CRLF1, CROCC, CRYM, CSAD, CSF1, CSGALNACT1, CSGALNACT2, CSNK1G2, CSPG5, CSRNP3, CSTF2T, CTNNB1, CTNND2, CTRL, CTSC, CTSH, CUEDC1, CUTA, CUX2, CXCR4, CYGB, CYYR1, DAB2IP, DACT3, DAGLA, DAPK3, DCHS1, DCLK3, DDAH1, DDR2, DEF6, DEGS2, DENND5B, DEPDC1B, DHCR7, DHDH, DHX58, DISP1, DLGAP3, DLK1, DLL3, DMD, DMKN, DMRTB1, DNAH7, DNAJC18, DNASE1, DNASE2, DNM1, DNMT3A, DOCK10, DOCK2, DOCK5, DPF1, DRAM1, DRC11, DRD3, DSC3, DSEL, DSTYK, DTX3L, DUSP22, DUSP26, DYDC2, EBF1, EBF3, EDEM1, EDIL3, EEFSEC, EFHB, EFNA1, EFNB3, EGFL6, EGR1, EGR2, EHMT1, EIF2AK2, ELAPOR1, ELAVL4, EMILIN3, EML1, EMX2, ENAH, ENPP2, EPAS1, EPHA2, EPHB1, EPHB3, EPHX2, EPS8L1, ERAP1, ERBB3, ERC2, ERP27, ESRRG, ETS2, EVC2, EXD3, EZH1, F2R, F5, FA2H, FABP4, FAM117A, FAM124A, FAM131B, FAM131C, FAM133A, FAM177A1, FAM20C, FAM43A, FAM78B, FANCF, FAR1, FAT3, FBLIM1, FBLN2, FBN1, FBXL16, FBXL17, FBXL5, FBXO2, FBXO41, FCGRT, FCHO1, FDX1, FEM1A, FERMT3, FGF2, FGF9, FGFR4, FHDC1, FHIP2B, FHL2, FHOD3, FKBP11, FKBP1B, FKBP7, FLNC, FLOT2, FLVCR2, FMN2, FMNL3, FN1, FNDC3A, FNDC4, FOXO4, FOXP2, FOXP3, FRAS1, FREM1, FSTL3, FUCA1, FUT1, FZD1, FZD3, FZD7, FZR1, GAA, GABRA3, GABRB3, GABRE, GAD2, GADD45B, GAL3ST3, GALNT17, GALNT2, GALNT7, GATM, GBP1, GCA, GCK, GCM1, GCNT1, GCNT2, GDAP1, GDF15, GDF7, GDPD4, GFRA1, GGA1, GIP, GJA5, GLI2, GLI3, GLIS1, GLIS2, GLS2, GNAL, GNB3, GNE, GNG11, GNG12, GNG7, GOLM1, GPC1, GPC2, GPHB5, GPR153, GPR162, GPR176, GPR19, GPRIN2, GPSM1, GPSM3, GRAMD2A, GRB14, GRHL3, GRHPR, GRIA1, GRID2, GRIN2A, GRIN2D, GRIN3B, GRK5, GRM2, GRM6, GRM7, GSDME, GSE1, GSTM1, GSTO2, GTF2I, HAPLN4, HAS3, HCFC2, HCN4, HDAC5, HDX, HEBP1, HEG1, HEPH, HEY2, HEYL, HGF, HHLA2, HIF3A, HIPK2, HLX, HMCN1, HMGA2, HMGN4, HNF4G, HNRNPUL2, HOXB2, HPN, HSD17B14, HSPA12B, HSPA13, HTR2C, HTR7, HTRA1, HTRA4, ICA1, IDH2, IDO2, IDS, IFI30, IFNGR2, IGDCC4, IGFBP3, IGSF1, IL13RA2, IL1RAP, IL20RA, IL20RB, ILDR2, INHBA, INPP5F, INTS9, IQSEC2, IRAK1BP1, IRAK3, IRF2, IRF8, IRF9, IRGQ, IRS1, IRX2, ITGA5, ITGA7, ITGAV, ITGB5, ITM2B, JMJD1C, JPH1, JPH3, KBTBD3, KCNA5, KCNA7, KCNG1, KCNG3, KCNH7, KCNH8, KCNJ11, KCNJ12, KCNJ2, KCNK5, KCNK6, KCNMA1, KCNN2, KCNN4, KCNQ3, KCNS3, KCP, KCTD3, KCTD8, KIF13A, KIF4A, KIRREL1, KLF1, KLF15, KLHL13, KLHL3, KLK10, KLK13, KLKB1, KRABD3, KRCC1, KRT23, KRT80, KRTDAP, KYNU, LAMA2, LAMB2, LANCL1, LATS1, LDB3, LDHD, LDLRAD2, LGI2, LHFPL2, LHFPL4, LIFR, LILRA5, LILRB3, LIN7B, LINGO1, LINGO4, LIPA, LIPG, LIX1, LNX1, LOXL1, LPAR5, LPL, LRFN5, LRP10, LRP12, LRP3, LRP8, LRRC20, LRRC8B, LRRC8C, LRRC8D, LRRIQ1, LRRN4, LRRTM4, LSR, LUZP4, LYPD6, MALL, MAMDC2, MAN1C1, MANEAL, MAP1A, MAP1S, MAP2K2, MAP4K4, MAP7D1, MAPK7, MAPK8IP3, MAPKAPK2, MAPKAPK3, MARCKSL1, MARK1, MAST1, MAST4, MATN2, MATN3, MBNL2, MBNL3, MBOAT1, MCCC2, MCFD2, MDK, MDM2, MDP1, MED25, MEGF6, MEOX2, METRNL, METTL5, MEX3A, MFGE8, MFHAS1, MGAT3, MGAT4C, MGST1, MKNK2, MLKL, MLLT1, MLLT3, MMD, MMEL1, MMP15, MMP16, MMP25, MN1, MOGAT1, MORN1, MORN4, MRAP2, MSRA, MSRB2, MTA1, MTAP, MUC15, MYCT1, MYH10, MYL9, MYLIP, MYO16, MYO1D, MYOZ3, MYRIP, N4BP3, NAB1, NACAD, NALF1, NAV3, NCDN, NCOR2, NEB, NEBL, NEDD4, NEK8, NENF, NEU3, NEUROD2, NFKB1, NFKBID, NHS, NHSL2, NHSL3, NIBAN2, NIPAL1, NKAIN1, NLGN1, NOTCH3, NOVA1, NPAS3, NPEPL1, NPFFR2, NPR1, NPTX2, NPY, NPY2R, NR2F6, NRM, NRN1L, NRP1, NRXN1, NRXN3, NTN4, NTNG1, NTRK3, NUAK1, NUCB2, NUDT11, NUDT17, NUMA1, NUPR1, OBSL1, OCIAD2, ODAD1, ONECUT1, OPHN1, OPTN, OSBPL10, OTUB2, OVOL1, OXTR, P2RX4, P2RX5, PABPC4L, PADI2, PAFAH1B3, PAIP2B, PALM3, PAMR1, PANK1, PANX1, PAPPA, PARP9, PCBP4, PCDH19, PCDH7, PCK2, PCOLCE, PCSK1, PCSK7, PCSK9, PDCD2, PDE10A, PDE1B, PDE3A, PDE3B, PDE9A, PDGFB, PDIA3, PDLIM1, PDLIM3, PDLIM5, PDZRN3, PDZRN4, PELI1, PER3, PEX7, PGF, PGPEP1, PHACTR1, PHF19, PHGDH, PHLPP1, PHYH, PHYHD1, PIGH, PIGR, PIH1D1, PIK3C2B, PIK3IP1, PIK3R5, PIP5KL1, PITPNC1, PITPNM1, PIWIL1, PLA2R1, PLAG1, PLAGL1, PLCB1, PLCB2, PLCD3, PLCL2, PLD3, PLEKHG2, PLEKHG3, PLEKHH3, PLK2, PLXDC1, PLXNA3, PLXNB1, PLXNC1, PMAIP1, PNLDC1, PNMT, PNPLA2, PNRC2, POGLUT2, POGLUT3, PON2, POSTN, POT1, PPARGC1A, PPIL4, PPM1E, PPM1H, PPM1K, PPP1R13L, PPP1R16B, PPP2R2B, PRAF2, PREP, PRKAG2, PRKCB, PRKCE, PRKCG, PRKCH, PRKCQ, PROCA1, PROKR2, PRR16, PRR19, PRR9, PRRG3, PRRX2, PSEN2, PSMD10, PSME1, PTCH2, PTGR2, PTH1R, PTPN14, PTPN21, PTPRN, PTPRT, PTPRU, PTPRZ1, PWWP2B, PYCARD, PYCR1, RAB11FIP5, RAB15, RAB32, RAB3B, RAB3D, RAB3GAP2, RABGAP1L, RAC2, RALB, RALGPS1, RAMP1, RANBP6, RAPGEFL1, RASA4, RASAL1, RASD2, RASEF, RASGEF1A, RASGEF1B, RASGRP4, RASIP1, RASL10B, RASSF6, RBMS2, RBMS3, RBPJ, RCBTB2, RELL2, RFTN1, RGL3, RGS16, RHBDD3, RHBDL1, RHBDL3, RHOF, RHOQ, RILP, RIMBP2, RIMS3, RIMS4, RIOX2, RIPOR3, RIT1, RND3, RNF13, RNF144A, RNF157, RNF175, RNF213, RNF217, RNF41, RSF1, RSPO4, RTL6, RTN2, RTN4R, RTN4RL2, RTTN, RUNX1T1, RUVBL2, S100A13, S1PR3, SAMD14, SAMD4A, SAR1B, SARDH, SAT2, SATB1, SBK1, SCARA3, SCARB1, SCIN, SCLT1, SCN5A, SCN8A, SCNN1A, SDC1, SDC3, SDK1, SEC22C, SEMA3A, SEMA3E, SEMA4D, SEMA4G, SEMA5A, SEMA6B, SEMA6D, SEMA7A, SERGEF, SERPINE2, SERPINH1, SFI1, SFMBT2, SFT2D3, SGCE, SGK1, SGMS2, SH2B2, SH2D2A, SH2D3C, SH2D5, SH3BP2, SHANK1, SHANK2, SHC1, SHISAL1, SIAH2, SIN3B, SIPA1L1, SLC12A1, SLC12A8, SLC12A9, SLC15A1, SLC15A3, SLC16A10, SLC16A11, SLC16A12, SLC16A2, SLC17A9, SLC19A3, SLC22A23, SLC25A4, SLC29A3, SLC2A1, SLC2A10, SLC30A3, SLC30A4, SLC34A2, SLC35D2, SLC35D3, SLC35H1, SLC38A2, SLC38A4, SLC39A3, SLC40A1, SLC43A1, SLC43A3, SLC49A4, SLC4A3, SLC4A4, SLC4A8, SLC5A7, SLC5A8, SLC67A1, SLC6A11, SLC6A3, SLC6A9, SLC7A1, SLC7A11, SLC7A3, SLCO4A1, SLITRK2, SLITRK3, SLITRK4, SLITRK5, SMAD6, SMPD3, SMPDL3B, SMS, SMTNL1, SNCAIP, SNN, SNTB1, SNX33, SOBP, SOCS6, SORD, SOX10, SOX21, SOX6, SP6, SPCS3, SPEG, SPIB, SPINK5, SPIRE1, SPIRE2, SPN, SPP1, SPRY1, SPSB4, SPTBN2, SRC, SREBF1, SSB, ST3GAL1, ST3GAL3, ST3GAL5, ST6GAL2, ST6GALNAC3, ST6GALNAC4, ST8SIA1, ST8SIA5, ST8SIA6, STAC, STAC2, STAMBP, STAR, STARD3, STARD4, STAT5B, STIM2, STK32B, STMN1, STON2, STOX2, STX10, STX1B, STX6, SUSD5, SV2A, SVIL, SYDE1, SYN1, SYNGAP1, SYNGR1, SYPL2, SYT1, SYT17, SYT7, SYT9, TACR3, TAFA3, TANC2, TBC1D16, TBKBP1, TBX15, TCERG1L, TCF3, TCF7L2, TEAD3, TENT5D, TERF1, TEX10, TEX15, TFPI, TGFBR2, TGM2, TGM7, THAP10, THAP2, THAP5, THBS2, THOC6, THSD4, THSD7B, TIMP1, TIMP3, TIMP4, TINAGL1, TJP3, TKTL1, TLCD3A, TLE2, TLE6, TLR10, TM4SF18, TMC6, TMCC2, TMEM132B, TMEM145, TMEM14A, TMEM205, TMEM216, TMEM218, TMEM42, TMEM44, TMEM45A, TMEM8B, TMEM95, TMOD1, TMPRSS11B, TMPRSS13, TMPRSS3, TMTC1, TMX1, TMX3, TNFRSF10A, TNFRSF12A, TNFRSF19, TNFRSF1B, TNFRSF8, TOB1, TOMM20L, TOMM34, TOP2A, TP53BP1, TPI1, TRAF1, TREM1, TREML2, TRERF1, TRHDE, TRIB1, TRIM21, TRIM5, TRIM54, TRIO, TRO, TRPC3, TRPM3, TRPM4, TRPV2, TSC22D1, TSEN15, TSHZ3, TSKS, TSPAN33, TSPAN4, TSPYL2, TTC21B, TTC22, TTC7B, TTPA, TTR, TUB, TYRO3, UBE2D4, UBE2L6, UCMA, UGT3A1, UNC119B, UNC5B, UNC5D, UPK3B, UPRT, USF1, USP18, USP32, USP40, UST, UTRN, VAMP8, VEGFA, VEGFB, VEPH1, VGLL3, VGLL4, VILL, VIPR2, VTCN1, VWCE, WDR18, WDR86, WDR90, WEE1, WIF1, WNT10B, WNT2, WNT5A, WSCD1, WSCD2, WTIP, XRCC2, YPEL3, ZBTB1, ZBTB16, ZBTB3, ZBTB4, ZC3H12C, ZC3H6, ZC3H7B, ZCCHC24, ZCCHC3, ZDHHC14, ZDHHC19, ZDHHC2, ZER1, ZFHX2, ZFP42, ZFP57, ZFP90, ZFTRAF1, ZIC3, ZKSCAN2, ZMAT4, ZMYM5, ZNF181, ZNF205, ZNF208, ZNF219, ZNF22, ZNF275, ZNF311, ZNF385B, ZNF48, ZNF488, ZNF512, ZNF512B, ZNF521, ZNF536, ZNF555, ZNF697, ZNF770, ZNF786, ZNF81, ZSWIM7

Column: 41421_2020_238_MOESM3_ESM.xlsx-Pre-VS-Post_DEGs-Unnamed_4
Caption: that, in general, naïve pluripotency-related genes were downregulated (Fig. 4a; Supplementary Fig. S4a, Tables **S2**)  Supplementary Table S2
Genes (1030): A4GALT, AADACL3, AARD, ABCA4, ABCB10, ABCC4, ABHD1, ABHD12, ABT1, ACADS, ACBD6, ACE2, ACOX2, ACSL3, ACSM3, ACSS2, ACTL8, ACVR1, ACVRL1, ADAD1, ADAMTSL4, ADAMTSL5, ADAP2, ADM, AFAP1L1, AGK, AGPAT3, AGR2, AIFM2, ALAD, ALDH9A1, ALG14, ALKBH1, ALOX12, ALOX5AP, AMOT, ANKH, ANKRD1, ANKRD13A, ANKRD26, ANKRD29, ANKRD33B, ANKRD55, ANKS1A, ANO6, ANP32B, ANPEP, ANTXR2, ANXA1, ANXA2, ANXA5, ANXA8, AP1S1, AP3B2, APBB1IP, APOBEC1, AQP10, ARF6, ARFGAP3, ARGFX, ARHGAP18, ARHGAP8, ARL11, ARL4C, ARMC2, ARMC7, ARRDC4, ARRDC5, ARSK, ARSL, ARX, ASAH1, ASAP2, ASB8, ASB9, ATG16L1, ATG4A, ATG5, ATG9A, ATG9B, ATIC, ATP12A, ATP5F1E, ATP5MC3, ATP5ME, ATP5PB, ATP5PF, ATP6V0D2, ATP8B2, AUH, AURKAIP1, BACE1, BAG1, BATF2, BCL3, BCL7B, BCORL1, BHMT, BICD2, BLOC1S2, BNIP2, BPNT2, BRWD3, BSPRY, BTG2, BTK, BTLA, BUD23, BUD31, BZW2, C1QBP, C1QTNF12, CA1, CABYR, CACNB3, CADM1, CALHM3, CALML4, CAMK1, CAPN5, CARD11, CASP7, CASQ1, CAVIN2, CBFA2T2, CBR4, CCDC127, CCDC42, CCDC71, CCDC73, CCNB3, CCNE1, CCNI2, CCR8, CD177, CD180, CD300LB, CD53, CD55, CD6, CD80, CDC25B, CDC42BPG, CDH11, CDH5, CDX1, CDX2, CDYL2, CENPO, CENPV, CERKL, CFAP251, CFB, CGNL1, CHCHD7, CHDH, CHRD, CHST12, CIAO2B, CIB1, CISD3, CISH, CLC, CLCA1, CLDN19, CLDN4, CLEC4D, CLEC4E, CLEC7A, CLN5, CLPS, CMBL, CNGA1, CNGA3, CNGB3, CNKSR3, CNOT6L, CNPY1, CNR2, CNTN2, CNTN6, CNTNAP5, CNTROB, COL17A1, COL23A1, COLEC12, COMMD8, CORO1C, CPA2, CPEB2, CPN1, CPN2, CPNE3, CRADD, CRYGB, CRYL1, CSMD3, CTCFL, CTDSP1, CTSB, CTSH, CTSZ, DAP3, DAPK1, DCDC2, DCLRE1B, DDB2, DDIT4L, DECR2, DEFB1, DENND1B, DENND4A, DGCR8, DHFR, DHH, DIRAS3, DKK1, DLAT, DLC1, DLGAP1, DLL4, DLX3, DLX6, DMBX1, DMRT1, DMRT3, DMXL2, DNAAF4, DNAH3, DNAI2, DNAI7, DNAJC12, DNAJC15, DNAJC22, DNAJC28, DNMT3L, DOP1A, DPRX, DPY19L1, DSC1, DSC2, DSEL, DSG4, DSP, DUOX1, DUS4L, DUSP1, DUSP5, DUXA, DYNC2LI1, DYNLT2B, DZIP1L, EBP, ECHDC1, EDA2R, EDN3, EFCAB7, EFNA4, EFNB2, EFR3A, EIF2B1, EIF4EBP1, ELAC2, ELF1, ELF4, ELK3, ELMOD1, EME1, EMP2, EN2, ENDOD1, ENOX2, ENPEP, ENPP4, ENSA, ENTPD5, ENTR1, ENTREP2, EPB41L4A, EPHB2, ERGIC1, ESAM, ESRP2, ETFRF1, ETV2, EVX1, EXOC6, EXPH5, F13B, FABP1, FABP5, FABP6, FADS3, FAM149A, FAM174A, FAM185A, FAM8A1, FBXL14, FBXO45, FBXO5, FBXO6, FER, FGF1, FHOD3, FKBP6, FLT1, FMR1NB, FNBP1, FOXA2, FOXC1, FOXN2, FOXP4, FOXR1, FRA10AC1, FRAS1, FRMD4A, FRMD6, FRRS1, FSIP2, FUNDC1, FXYD3, FZD4, GABRB2, GABRG3, GADD45G, GALK1, GALK2, GALNT17, GALNT6, GALNT9, GAN, GAR1, GARIN1A, GAS2L1, GAST, GBX2, GCC1, GCNA, GDPD5, GEM, GFI1, GFPT1, GFRA3, GIPC2, GJB6, GLB1L3, GLRA2, GMPPB, GNA15, GNAZ, GNPNAT1, GNRH1, GPHA2, GPR155, GPR160, GPR17, GPR82, GPRC5A, GPX2, GPX5, GREM2, GRIP2, GRPEL1, GSDMB, GSDMD, GTF2A2, GTF2H5, GTPBP2, GUF1, GYPC, HADHB, HAND1, HAT1, HAUS3, HAVCR2, HAX1, HCFC2, HECW1, HERC3, HERC6, HES6, HEY1, HHAT, HHEX, HIC2, HIPK3, HMOX2, HNMT, HOMER2, HOXB7, HOXB9, HOXC10, HOXC13, HOXC8, HOXD13, HPGD, HPRT1, HSD17B1, HSD17B11, HSH2D, HSPB3, HSPE1, HTR3A, HTR5A, HTRA2, HYAL1, IBTK, ICOSLG, IER3, IFI16, IFI27L2, IFI30, IGFBP6, IK, IKZF3, IL12B, IL17F, IL17RB, IL1B, IL1R2, IL22RA1, IMMP1L, INPP5D, IRAK4, IRF6, IRF8, IRX2, ITGA11, ITGA2, ITGA3, ITGB7, ITLN1, ITPKA, ITPKC, ITPRID2, JDP2, JUP, KANK1, KCNH1, KCNH2, KCNJ6, KCNQ5, KCNRG, KCNV1, KCTD21, KCTD5, KCTD6, KDM4C, KDM4D, KDM6B, KIAA1328, KIAA1614, KIF13B, KIF17, KIF19, KIF24, KIFAP3, KIFC2, KIRREL2, KLF10, KLF11, KLF13, KLF2, KLHL15, KLHL26, KLRG2, KMO, KRT18, KRT8, L2HGDH, LACTB, LAG3, LAMA1, LAMA3, LAMA4, LAMC1, LBP, LEFTY1, LETM1, LHFPL5, LHX2, LIG3, LILRB5, LIM2, LIMCH1, LLGL2, LMBRD2, LOXL2, LOXL4, LPAR3, LRATD2, LRIT1, LRIT2, LRRC1, LRRC25, LRRC37A, LRRC47, LRRC63, LRRC66, LRWD1, LSM11, LTBR, LTF, LY6G6C, LYN, LYPD6B, LYRM2, LYSMD4, MAGI3, MAMLD1, MANEA, MAP3K6, MAP7D2, MBD2, MCAT, MEI1, MESP2, MGAM, MGAT5B, MGLL, MICAL1, MICB, MITF, MIXL1, MKNK1, MKRN3, MLLT6, MORC3, MORC4, MPEG1, MPND, MRO, MRPL20, MRPL22, MRPL39, MRPL40, MRPL9, MRPS18C, MRPS24, MRPS5, MRPS7, MSTO1, MTA2, MTBP, MTIF2, MTMR14, MTMR6, MUC13, MUC21, MYADM, MYBL2, MYCN, MYL10, MYL11, MYL7, MYO18B, MYO3B, MYO5C, MYOM3, NAALADL1, NAGLU, NAGPA, NANOG, NANP, NCAM1, NDFIP1, NDRG1, NDUFA1, NDUFA2, NDUFB3, NEFH, NEK6, NENF, NFIL3, NGEF, NHERF2, NHSL1, NIBAN2, NIPSNAP2, NIPSNAP3A, NKD2, NKIRAS1, NLRC5, NLRP12, NLRP9, NMI, NMNAT2, NMS, NMT2, NODAL, NOL12, NOP14, NOS3, NPPB, NPTX1, NR1D2, NR3C1, NR3C2, NR4A1, NRG1, NSD2, NTN1, NTRK3, OBI1, ODAM, OLFM4, OLFML1, OOEP, OSBP2, OSBPL2, OSR2, OVOL2, P2RX6, PABPC1L, PACRGL, PADI3, PAGE4, PALLD, PALM2AKAP2, PCBD2, PCGF5, PCSK6, PCYT1A, PDCD6, PDCD7, PDE12, PDE4C, PDGFRL, PDHA1, PDHB, PDIA3, PDLIM1, PDP2, PDSS2, PEX11A, PEX13, PEX5, PGBD2, PGPEP1, PHACTR1, PHLPP2, PI16, PIGX, PIH1D2, PIK3CB, PIK3CG, PIK3IP1, PIK3R6, PISD, PKD1L2, PLA2G10, PLA2G4F, PLB1, PLEKHA8, PLEKHH3, PLEKHM3, PLK2, PLLP, PLSCR4, PMCH, PNPT1, POLE2, POLR3GL, POMC, POP4, PPARA, PPARG, PPCS, PPIC, PPP1R13L, PPP1R14D, PPP1R3F, PPP2R5B, PPTC7, PRCP, PRDM13, PRDM6, PREX1, PRICKLE1, PRIMA1, PRNP, PRPF18, PRPS1, PRR15, PRSS16, PRSS23, PSMC3IP, PSMD10, PSMD5, PSORS1C2, PTGR1, PTP4A1, PTPN22, PTPRJ, PTPRM, PUS10, PUS3, PYGB, PYGL, PYGO1, QPCT, RAB11FIP1, RAB11FIP4, RAB11FIP5, RAB1A, RAB33A, RAB37, RAB3A, RAB3IL1, RAB3IP, RAB5C, RABGGTB, RABIF, RAC2, RACGAP1, RAD51C, RAMAC, RAP1GDS1, RAP2B, RASGRP1, RCC1, RCN1, RCOR1, RCOR3, RCSD1, RD3, RDH16, REEP1, REP15, RER1, RET, RETSAT, RFK, RFPL4A, RFPL4B, RGS2, RGS20, RHOV, RIF1, RIN2, RIPK3, RIPK4, RLN3, RMND1, RNASE9, RNASEL, RNF113A, RNF125, RNF135, RNF138, RNF150, RNF168, RNF169, RNF186, RNF39, RNFT2, RNMT, RP9, RPL26L1, RPP25, RPS6KA1, RPS6KA5, RPS6KC1, RRAGC, RREB1, RRM1, RRM2B, RSAD1, RTKN, RYR2, S100A10, S100A13, S100A6, S100Z, SAMD11, SATB2, SBDS, SCARA5, SCGB1A1, SCLY, SCN3B, SCN9A, SDSL, SEC23B, SELENOK, SEMA4B, SENP3, SERPINB7, SETD3, SFMBT1, SFTPD, SH2D4B, SH2D5, SH3PXD2A, SHB, SHMT1, SHROOM3, SIK2, SIPA1L2, SIRT5, SIX2, SLC12A3, SLC14A2, SLC15A2, SLC16A13, SLC1A1, SLC1A3, SLC22A5, SLC25A12, SLC25A15, SLC25A16, SLC25A21, SLC25A5, SLC2A3, SLC2A5, SLC30A2, SLC34A2, SLC35A5, SLC35E4, SLC35F5, SLC36A2, SLC37A3, SLC38A8, SLC41A2, SLC47A1, SLC4A11, SLC5A6, SLC67A2, SLC6A14, SLC7A11, SLC7A4, SLCO2B1, SLCO4C1, SLCO5A1, SLK, SMAD3, SMAP2, SMARCD2, SMIM43, SMOC2, SNAP29, SNAPC3, SNRNP35, SNX14, SNX18, SNX24, SNX3, SNX7, SNX8, SOHLH2, SOX14, SP6, SP7, SPEN, SPINK1, SPINT1, SPIRE1, SPMAP2, SPR, SPRYD3, SPSB4, SRRD, SRXN1, SSU72, ST6GALNAC3, STARD8, STAU2, STEAP3, STMN3, STOM, STOX1, STXBP5, SUCLA2, SULF2, SUZ12, SYNE1, SYNM, SYTL4, TACC2, TAF4B, TANK, TAPBP, TBC1D12, TBC1D30, TBC1D8, TBC1D9, TBCEL, TBX20, TCERG1L, TCL1B, TCN1, TDRD7, TEF, TENT2, TENT4B, TERF2, TES, TET2, TFB2M, TFEB, TFRC, THAP9, THBS4, THOC3, THSD1, THUMPD3, TIGD3, TIMM10, TIPE1, TJP2, TKTL1, TLE3, TLE6, TLL2, TM2D1, TMED8, TMEM144, TMEM160, TMEM164, TMEM168, TMEM176B, TMEM38B, TMEM45B, TMEM62, TMEM71, TMEM9B, TMPRSS4, TMT1B, TNFAIP3, TNFAIP8, TNFRSF1A, TNFSF9, TNIP2, TNK2, TNS1, TOLLIP, TOMM5, TOP1MT, TOPBP1, TOR1AIP2, TOX2, TP53I3, TP53INP1, TP53INP2, TPK1, TPRG1, TPRKB, TPST2, TPTE2, TREML2, TRIB3, TRIM38, TRIM50, TRIM63, TRIML1, TRIP4, TRMT11, TRMT2B, TRPM6, TRPV2, TRPV6, TSFM, TSHZ1, TSPAN18, TSPAN7, TTC7A, TTF1, TTL, TTLL3, TTLL9, TUBB2A, TUBB6, TULP4, TUT7, TWF1, TXNIP, TYMS, UAP1, UBOX5, UBR1, UCHL5, ULBP1, UNC93A, USP18, USP38, USP43, USP53, UTP14A, UVRAG, VARS2, VGLL1, VPS13C, VPS29, VRK3, VTCN1, VWA5A, VWF, WDR5, WDR55, WDR93, WDSUB1, WNT2B, WNT7A, XIAP, XRRA1, XYLB, ZBTB24, ZC3H12A, ZCCHC2, ZFAND2A, ZFP64, ZHX1, ZIC1, ZNF331, ZNF428, ZNF467, ZNF503, ZNF524, ZNF555, ZNF596, ZNF597, ZNF641, ZNF703, ZNF704, ZNF706, ZNF709, ZNF75D, ZNF783, ZNF800, ZYG11B

Column: 41421_2020_238_MOESM2_ESM.xlsx-Pre-VS-PostE-Unnamed_1
Caption: and 1147 genes were downregulated in pig and human/monkey, respectively (Fig. 3c; Supplementary Table **S1**)  Supplementary Table S1
Genes (672): AADAC, AASDH, ABCC2, ABHD13, ABHD14B, ABHD4, ABI1, ACAD10, ACADSB, ACAP2, ACAT1, ACOT13, ACP4, ADAM17, ADIPOR2, AEBP2, AEN, AGAP1, AGPAT4, AICDA, AIF1, AIFM1, AIG1, AKAP5, AKAP7, AKR7L, AKTIP, ALDH2, ALDH3B1, ALDOB, ALG2, ALKBH7, AMT, ANKRA2, ANKRD12, ANKRD27, ANKRD49, ANKS4B, ANLN, AP1G2, APOA2, ARF6, ARG1, ARMC1, ARSA, ASAP1, ASCC3, ASPG, ASS1, ASZ1, ATF5, ATF7IP2, ATM, ATN1, ATP2B4, ATP6V0B, ATP6V0D1, ATP6V1A, ATP6V1C1, ATP6V1E1, ATP6V1F, ATP6V1G3, ATP8A1, ATP8B3, B3GALT6, B3GNT2, B3GNT3, B3GNT8, B4GALT3, BAD, BAX, BAZ2A, BCKDHA, BDH1, BEST2, BHLHE41, BLCAP, BLTP2, BMPER, BROX, BSDC1, BSG, BTBD10, BTG1, BTRC, C4BPA, CACNB2, CALCOCO1, CAP1, CAPN9, CARHSP1, CARS1, CASQ2, CBS, CCDC134, CCDC146, CCDC51, CCDC68, CCDC97, CCL22, CCN4, CCNDBP1, CCNG2, CCR1, CCR4, CD200R1, CD300LF, CD46, CD47, CD59, CD84, CD86, CDC42EP1, CDK5RAP3, CDV3, CEACAM6, CENPK, CFD, CHCHD6, CHD2, CHMP5, CIAO2A, CIDEC, CKS1B, CLDN7, CLDN8, CLN6, CLTRN, CLYBL, CMKLR2, COMMD1, COPB1, CPNE9, CPPED1, CREG1, CSRNP1, CTH, CTNNA3, CTNND1, CTSK, D2HGDH, DAZAP2, DAZL, DDIT3, DDX49, DEGS2, DENND2D, DENND4C, DEPDC7, DHODH, DHRS11, DHRS3, DHRS4, DHX38, DISP1, DKKL1, DNAJC1, DNAJC13, DNAL1, DPPA4, DRAM2, DTX3L, DUSP23, DYNLRB2, ECM1, EED, EFNA1, EHF, ELMO3, ELP3, ENTPD7, ENTPD8, EPB41L1, ERLEC1, ERLIN1, ESRRG, ETV7, EXTL1, EZH2, EZR, F2RL1, FAM111A, FAM177A1, FAM3B, FAM76A, FAS, FBLN2, FBXL20, FBXO34, FCAMR, FCER1G, FCGRT, FCHO2, FECH, FERMT3, FETUB, FGFR2, FGFR4, FHIP2A, FHIT, FITM2, FLAD1, FLNC, FN1, FRG1, FUCA1, GADL1, GALM, GATA3, GCA, GCDH, GCNT2, GFI1B, GGA1, GIMAP8, GJB2, GJB3, GJB4, GLA, GLDC, GLE1, GLRA3, GLUL, GMFB, GNG12, GNPTAB, GNPTG, GOLGA5, GOLGB1, GOSR1, GOT1, GPAM, GPAT2, GPD1L, GPKOW, GPNMB, GPR107, GPR137, GSKIP, GSTM1, GSTZ1, GUCA2A, HAPLN3, HBB, HEBP1, HERPUD1, HIPK1, HK2, HNRNPH2, HOOK2, HSD17B14, HSD17B3, HSD17B4, HSD17B8, HSPG2, ICAM1, IFIH1, IGFBP3, IGSF22, IGSF5, IKBKE, IKZF5, IL10RB, IL17B, IL4I1, IMMT, INTS2, ISX, ISYNA1, ITFG1, ITGA5, ITIH3, ITPR3, ITPRID1, ITSN1, IWS1, JAK2, KAT2B, KDM6A, KIAA1191, KLK12, KPNA7, LASP1, LENG1, LENG9, LGALS1, LGALS2, LIX1, LMBRD1, LMO4, LPAR1, LPAR2, LRRC23, LRRC37A2, LRRC41, LRRC57, LRRFIP1, LTB4R2, LYPD4, LZTS1, MAGT1, MAN2C1, MAP1A, MAPK1IP1L, MAPKAPK3, MAPKAPK5, MARVELD3, MASP2, MATN3, MCCC1, MCCC2, MCFD2, MCOLN1, MCPH1, MDK, MDM4, MECR, MED10, MED13, MFAP3, MFAP5, MFGE8, MGMT, MID2, MIOX, MKX, MLEC, MOCS3, MOGAT1, MORN3, MOSPD1, MOV10, MPP1, MPZL2, MPZL3, MRPL23, MRPS10, MS4A4A, MSC, MSN, MSRA, MTHFD2, MTHFS, MUC16, MYBPC3, MYL3, MYNN, MYSM1, NARS1, NAT1, NCOA2, NDFIP2, NDUFA9, NDUFAF1, NDUFB11, NDUFB4, NDUFS1, NDUFV1, NEU1, NFE2L1, NFE2L2, NFU1, NFYA, NGRN, NIPBL, NKTR, NLRP1, NOX3, NPAT, NPC1, NPEPPS, NPSR1, NPY2R, NR2C2AP, NTAN1, NTRK2, NUBP1, NUDT18, NUPR1, NUS1, ODF2, OGDH, OPA1, OPLAH, OPTN, OSBPL8, OSBPL9, OSTF1, PAFAH2, PAN3, PAPLN, PAPPA, PARD6B, PARP2, PC, PCK2, PCOLCE, PDCD6IP, PDE8B, PDIA5, PDIK1L, PDK4, PDLIM5, PDZRN4, PEAR1, PECAM1, PEPD, PEX11G, PEX7, PF4, PGM5, PHEX, PHLDB2, PHYHD1, PIGA, PIGG, PIGN, PIP4K2C, PIWIL2, PLA2G12B, PLA2G4D, PLBD1, PLEKHA4, PLEKHM2, PLXNB2, PMPCA, PNMA1, POF1B, POLG, POLR3B, PON2, PON3, PPAT, PPIF, PPP1CB, PRAP1, PRC1, PRKCD, PRPF39, PRRC1, PSME1, PTGES, PTGS2, PWWP2A, R3HDML, RAB14, RAB17, RAB24, RASSF1, RASSF9, RBM47, RDH10, RENBP, RFC4, RGL1, RGN, RHBDD3, RHOQ, RIN3, RIT1, RNASE10, RND3, RNF111, RNF130, RNF216, RP1, RPP21, RUNX1, RUNX1T1, S100A7, S100A9, SACM1L, SAG, SAR1A, SATB1, SAXO6, SCIN, SCP2, SCTR, SDF2L1, SEC24A, SEC24C, SEPSECS, SERINC1, SERPINA1, SERPINB10, SERPINB2, SERPINB8, SERPINE2, SERTAD3, SETDB2, SFXN1, SGIP1, SGPL1, SGPP2, SGSH, SH3TC1, SH3TC2, SHC2, SHF, SHOC2, SIL1, SIRT1, SLC13A5, SLC15A4, SLC19A3, SLC25A44, SLC26A4, SLC27A4, SLC28A3, SLC2A1, SLC2A2, SLC30A3, SLC31A2, SLC35B3, SLC35D2, SLC38A7, SLC39A7, SLC39A9, SLC3A1, SLC40A1, SLC46A3, SLC5A1, SLC6A8, SLC7A3, SLC7A7, SLC7A9, SLIT3, SLU7, SMAGP, SMPX, SMTNL1, SNAI1, SNAP91, SNX1, SNX29, SOCS6, SP100, SPNS1, SPO11, SPRY2, SSX2IP, ST6GALNAC1, ST6GALNAC2, STAM2, STAMBP, STARD3, STAT2, STAT3, STK38, STT3A, STX4, STXBP3, SULT1E1, SUMF1, SUMF2, SUOX, SUSD4, SYCP1, SYF2, SYNGR1, SYPL1, TACSTD2, TAP1, TAX1BP3, TBPL1, TCIRG1, TCL1A, TCTA, TEC, TESK2, TET1, TFF1, TGFBR3, THG1L, TIFA, TIMELESS, TIMM22, TIMP3, TIPRL, TLE2, TLN2, TLR3, TM2D3, TM6SF2, TMEM184C, TMEM192, TMEM205, TMEM37, TMEM59, TMEM63A, TMEM69, TMEM79, TMEM87B, TMTC1, TNFRSF10A, TNFRSF17, TNNC1, TNNC2, TOB1, TRAF6, TRAFD1, TRAPPC6B, TRDMT1, TRIAP1, TRIM10, TRIM15, TRIM34, TRMT61B, TRPM4, TRUB2, TSPAN14, TTC17, TXNL4B, TXNRD2, TYR, TYRO3, UBAP1, UBE2H, UBE2L6, UBIAD1, USH1C, USP24, USP37, USP54, VAMP8, VNN1, VPS13D, VPS37A, VPS4B, VSIG1, WASF2, WASHC4, WDFY1, WDR20, WDR48, WDR72, WNT11, WSB1, XAF1, XKR8, XPNPEP2, XPOT, YIPF4, YIPF6, YPEL5, YTHDF3, ZBTB11, ZBTB17, ZC3HAV1, ZDBF2, ZDHHC12, ZDHHC5, ZFP1, ZFP30, ZFP36, ZFP91, ZFX, ZFYVE16, ZFYVE26, ZIM2, ZMIZ1, ZMYM1, ZNF184, ZNF208, ZNF211, ZNF22, ZNF518A, ZNF613, ZNF638, ZNF654, ZSWIM7
